Paper: PMC6423593
Gene lists read by software from the paper's tables and supplementary files (Rummagene). Names were converted to human gene symbols, whatever the organism studied; row order is not kept.

Column: mmr-19-04-2716.nxml--A_Matrisome_systematic_name_M5889
Caption: and ‘complement and coagulation cascades’. The DEGs involved in these pathways are presented in **Table I**  List of differentially expressed genes and significantly enriched pathways following treatment with ketamineGene symbolCILPCLEC4DLAMC2VCANAGTFN1FGL2COL1A2FBLN2S100A2B, Calcium signaling pathway (systematic name: M2890)CHRNA7CAMK2ARYR1CACNA1BBDKRB2NOS2KCNMB4KCNMA1EDNRBPLNPRKCDPRKCBEDN1C, Small cell lung cancer (systematic name: M3228)E2F1NFKB1DUSP8HSPA1BNR4A1RRAS2FGF14DUSP1E, Regulation of actin cytoskeleton (systematic name: M18306)INSRRF2CFL2F, Neuroactive ligand receptor interaction (systematic name: M13380)OPRD1GHRHRGRIA2PPYR1G, Complement and coagulation cascades (systematic name: M16894)MASP1C6
Genes (39): AGT, BDKRB2, C6, CACNA1B, CAMK2A, CFL2, CHRNA7, CILP, CLEC4D, COL1A2, DUSP1, DUSP8, E2F1, EDN1, EDNRB, F2, FBLN2, FGF14, FGL2, FN1, GHRHR, GRIA2, HSPA1B, INSRR, KCNMA1, KCNMB4, LAMC2, MASP1, NFKB1, NOS2, NR4A1, OPRD1, PLN, PRKCB, PRKCD, RRAS2, RYR1, S100A2, VCAN
